Paper: PMC11436194
Gene lists read by software from the paper's tables and supplementary files (Rummagene). Names were converted to human gene symbols, whatever the organism studied; row order is not kept.

Column: viruses-16-01371.nxml-Table_1-Gene
Genes (5): TLR4, TLR6, TLR8, TLR2, TLR1
